Paper: PMC4289115 (part 12 of 16)
Source: Rummagene, which extracts columns of genes from supplementary tables. Genes are given as human symbols even where the study used another organism, and not in the table's order.

Column: NIHMS636733-supplement-1.xlsx-Supplementary_Table_7-Unnamed_536
Caption: We searched publically available databases, published reports, and our unpublished sequencing data (**Supplementary Table 1**)
Genes (16): GSPT1 HP1BP3 IFT25 MEIS1 MRPL36 NEK7 NFE2L3 NOP56 PPP1CA RAB8B RAD51AP1 RAD54L SMARCB1 TRAM1 TRPC1 UBE2L3

Column: NIHMS636733-supplement-1.xlsx-Supplementary_Table_7-Unnamed_537
Caption: We searched publically available databases, published reports, and our unpublished sequencing data (**Supplementary Table 1**)
Genes (16): GSR HPGDS HTR1E MEIS2 MRPL4 NFKBIA NHP2 NPHP3 PPP1R8 RAD51C RAD51D RAD9A SMARCD1 TRAM2 TSC22D1 UBE4B

Column: NIHMS636733-supplement-1.xlsx-Supplementary_Table_7-Unnamed_538
Caption: We searched publically available databases, published reports, and our unpublished sequencing data (**Supplementary Table 1**)
Genes (15): GSS HPRT1 HTR2A MEN1 MRPL41 NFKBIL1 PPP2R2D RAD54L RALGAPA1 RANBP3 SMC4 SNU13 TRIB3 TSLP UBL4A

Column: NIHMS636733-supplement-1.xlsx-Supplementary_Table_7-Unnamed_539
Caption: We searched publically available databases, published reports, and our unpublished sequencing data (**Supplementary Table 1**)
Genes (16): BEX3 GSTT4 HTR3A MET MRPL44 NINJ1 NPM3 PPP3CB RAD9A RAP2A RAP2B RIDA SMTN TRIM62 TSPAN5 UBTD1

Column: NIHMS636733-supplement-1.xlsx-Supplementary_Table_7-Unnamed_540
Caption: We searched publically available databases, published reports, and our unpublished sequencing data (**Supplementary Table 1**)
Genes (16): GTF2A1 HS2ST1 HTR4 METTL1 MRPS12 NIP7 NKG7 NQO1 PPT1 RAN RAPGEF2 RAPGEF6 SNUPN TSPAN1 TTC3 UNC45A

Column: NIHMS636733-supplement-1.xlsx-Supplementary_Table_7-Unnamed_541
Caption: We searched publically available databases, published reports, and our unpublished sequencing data (**Supplementary Table 1**)
Genes (16): GTF2A2 HSD17B12 HTR7 METTL13 MRPS23 NKIRAS2 NLN NR1D2 RANBP1 RARA RASA1 SLC66A1 SPAG5 TTC9 TUBG1 UPF1

Column: NIHMS636733-supplement-1.xlsx-Supplementary_Table_7-Unnamed_542
Caption: We searched publically available databases, published reports, and our unpublished sequencing data (**Supplementary Table 1**)
Genes (16): GTF2B HSD17B4 HTRA2 MFAP1 MRPS25 NME3 NME4 NR1H3 PRDM10 RANBP9 RASSF1 RBCK1 SRD5A1 TTLL5 TXNIP USE1

Column: NIHMS636733-supplement-1.xlsx-Supplementary_Table_7-Unnamed_543
Caption: We searched publically available databases, published reports, and our unpublished sequencing data (**Supplementary Table 1**)
Genes (16): GTF2E1 HSP90AB1 ICAM3 MELTF MRPS26 NOC2L NOSIP NR3C1 PRDM2 RB1 RBBP8 RBKS SRF TWSG1 TYMS USP34

Column: NIHMS636733-supplement-1.xlsx-Supplementary_Table_7-Unnamed_544
Caption: We searched publically available databases, published reports, and our unpublished sequencing data (**Supplementary Table 1**)
Genes (16): GTF2E2 HSPA13 ICOS MFNG MRPS34 NOL10 NPC2 NRDC PRDX3 RB1CC1 RBL1 RBM15 SRSF10 TXNRD1 UBE2B USP47

Column: NIHMS636733-supplement-1.xlsx-Supplementary_Table_7-Unnamed_545
Caption: We searched publically available databases, published reports, and our unpublished sequencing data (**Supplementary Table 1**)
Genes (16): GTF2F2 HSPA9 ICOSLG MGAT2 MRTO4 NOL11 NPDC1 NRP1 PRKACB RBBP4 RBM15B RBM39 SRSF3 TYW5 UBE2L6 VAMP4

Column: NIHMS636733-supplement-1.xlsx-Supplementary_Table_7-Unnamed_546
Caption: We searched publically available databases, published reports, and our unpublished sequencing data (**Supplementary Table 1**)
Genes (16): GTF2H1 HSPG2 IDH3B MS4A3 NOL6 NPEPL1 NUDT13 OGA PRKAR2A RBBP6 RBM39 RBM4 SRSF5 UBE2N UBE2T VAPB

Column: NIHMS636733-supplement-1.xlsx-Supplementary_Table_7-Unnamed_547
Caption: We searched publically available databases, published reports, and our unpublished sequencing data (**Supplementary Table 1**)
Genes (16): GTF2H3 HSPH1 IDO1 MGST1 MSH6 NOLC1 NPPB NUMB PRKCZ RBBP8 RBM4 RCBTB2 SRSF7 UBR7 UGGT2 VAT1

Column: NIHMS636733-supplement-1.xlsx-Supplementary_Table_7-Unnamed_548
Caption: We searched publically available databases, published reports, and our unpublished sequencing data (**Supplementary Table 1**)
Genes (16): GTF2H4 HTATSF1 IDS MSI2 NOP16 NQO2 NUP160 RBCK1 RCL1 RCN1 RIOX2 SS18 THAP12 UHRF1 ULBP2 VEGFB

Column: NIHMS636733-supplement-1.xlsx-Supplementary_Table_7-Unnamed_549
Caption: We searched publically available databases, published reports, and our unpublished sequencing data (**Supplementary Table 1**)
Genes (15): GTF3A HTRA2 IDUA MT1F NOP2 NR2F6 NXT1 PRPF38A RBM14 RECK RECQL SSR3 UNC13B USP1 VPS11

Column: NIHMS636733-supplement-1.xlsx-Supplementary_Table_7-Unnamed_550
Caption: We searched publically available databases, published reports, and our unpublished sequencing data (**Supplementary Table 1**)
Genes (16): GTF3C2 ICAM4 IFFO1 MKLN1 MT1X NABP1 NPRL2 NR4A1 PSTK RBM34 RECQL5 RET STAG1 UQCC1 VASH1 VPS13C

Column: NIHMS636733-supplement-1.xlsx-Supplementary_Table_7-Unnamed_551
Caption: We searched publically available databases, published reports, and our unpublished sequencing data (**Supplementary Table 1**)
Genes (16): GTPBP1 ICMT IFI16 MKNK1 MTCH2 NR2F2 NRG2 OGFRL1 PTAFR RBMX RETN RFX5 STAG3 USP53 VCAM1 VPS13D

Column: NIHMS636733-supplement-1.xlsx-Supplementary_Table_7-Unnamed_552
Caption: We searched publically available databases, published reports, and our unpublished sequencing data (**Supplementary Table 1**)
Genes (15): GTSE1 IFI44 MKRN1 MRPL58 MTFMT NRGN NSA2 OGG1 PTEN RCC1 RFX3 RGL2 USP54 VEGFA WDR48

Column: NIHMS636733-supplement-1.xlsx-Supplementary_Table_7-Unnamed_553
Caption: We searched publically available databases, published reports, and our unpublished sequencing data (**Supplementary Table 1**)
Genes (15): DNAI4 GYPE IDE IFIT3 MTFP1 NSF NTHL1 OGT PTGFR RCN2 RGS14 RGS16 STAT1 UTRN VNN1

Column: NIHMS636733-supplement-1.xlsx-Supplementary_Table_7-Unnamed_554
Caption: We searched publically available databases, published reports, and our unpublished sequencing data (**Supplementary Table 1**)
Genes (16): H2AZ2 IDH3B IFNG MLX MTHFD2L NSMCE1 NUB1 ORAI3 PTP4A2 RECK RGS16 RHEB STAT5B VASN VRK2 WFDC8

Column: NIHMS636733-supplement-1.xlsx-Supplementary_Table_7-Unnamed_555
Caption: We searched publically available databases, published reports, and our unpublished sequencing data (**Supplementary Table 1**)
Genes (16): H2AX IFITM1 IFNW1 MLXIP MTPAP NSUN3 NUDC ORM1 PTPRF RECQL RGS2 RIPK2 STIL VPS13B VWA5A WRAP73

Column: NIHMS636733-supplement-1.xlsx-Supplementary_Table_7-Unnamed_556
Caption: We searched publically available databases, published reports, and our unpublished sequencing data (**Supplementary Table 1**)
Genes (15): IFITM2 IFT20 MACROH2A1 MMP15 NUBP2 NUDT12 OSBPL11 PTS RECQL4 RHBDD1 RLN1 SUCLG2 VSIG10 WASL WWOX

Column: NIHMS636733-supplement-1.xlsx-Supplementary_Table_7-Unnamed_557
Caption: We searched publically available databases, published reports, and our unpublished sequencing data (**Supplementary Table 1**)
Genes (16): H2AZ1 IFRD1 IGBP1 KMT5B MMP8 MYB NUCB2 NUDT5 OSBPL7 PUM1 RFC3 RHOBTB3 RNASET2 WDHD1 WDR20 XPO6

Column: NIHMS636733-supplement-1.xlsx-Supplementary_Table_7-Unnamed_558
Caption: We searched publically available databases, published reports, and our unpublished sequencing data (**Supplementary Table 1**)
Genes (15): DYNC2I2 ELP1 HAT1 MNX1 MYBBP1A NUDCD3 NUDT7 OTUD5 PUS3 RFC4 RIOK3 RNF141 SV2B WDR26 YIPF3

Column: NIHMS636733-supplement-1.xlsx-Supplementary_Table_7-Unnamed_559
Caption: We searched publically available databases, published reports, and our unpublished sequencing data (**Supplementary Table 1**)
Genes (14): HAUS3 IKZF1 MOCS2 MYC NUDT1 NUFIP1 P2RX4 RFC5 RIT1 RNF4 SYNCRIP WDR45B WDR54 ZCWPW1

Column: NIHMS636733-supplement-1.xlsx-Supplementary_Table_7-Unnamed_560
Caption: We searched publically available databases, published reports, and our unpublished sequencing data (**Supplementary Table 1**)
Genes (15): COPS9 HAUS7 IL1B MOCS3 NUDT21 NUP214 PA2G4 QRICH1 RFX5 RNF146 RNF7 TAB2 WDR76 WDR90 ZER1

Column: NIHMS636733-supplement-1.xlsx-Supplementary_Table_7-Unnamed_561
Caption: We searched publically available databases, published reports, and our unpublished sequencing data (**Supplementary Table 1**)
Genes (16): IGLL1 IL1RAP LAMTOR5 MPHOSPH6 MYLIP NUMA1 NUP35 PACRGL PYM1 RAB11FIP2 RGS10 RNF185 RNFT1 TACC3 WEE1 ZKSCAN5

Column: NIHMS636733-supplement-1.xlsx-Supplementary_Table_7-Unnamed_562
Caption: We searched publically available databases, published reports, and our unpublished sequencing data (**Supplementary Table 1**)
Genes (15): HCCS IL7 MPO MYO10 NSD3 NUP62 OBP2B PAG1 RAB30 RGS13 RNF2 RNPS1 TFAP2A WIPI1 ZMYM5

Column: NIHMS636733-supplement-1.xlsx-Supplementary_Table_7-Unnamed_563
Caption: We searched publically available databases, published reports, and our unpublished sequencing data (**Supplementary Table 1**)
Genes (15): HCRT IGSF9B ILF2 MYO19 NUP88 OSTC PANK2 RAB3B RHOH RNF41 RPL13 TFF3 WLS WTAP ZMYND8

Column: NIHMS636733-supplement-1.xlsx-Supplementary_Table_7-Unnamed_564
Caption: We searched publically available databases, published reports, and our unpublished sequencing data (**Supplementary Table 1**)
Genes (16): HDAC1 HEMK2 IK ILF3 MRPL10 OTUB1 OXER1 PARVB RAB5A RIF1 RNF7 RPL15 TGIF1 WNT3 WWTR1 ZNF142

Column: NIHMS636733-supplement-1.xlsx-Supplementary_Table_7-Unnamed_565
Caption: We searched publically available databases, published reports, and our unpublished sequencing data (**Supplementary Table 1**)
Genes (14): EEF1AKMT1 HDAC2 IKBKB ILK MRPL40 OVOL1 P2RY2 PTBP3 RAB6A RIMS1 RPL18 THRAP3 WWC1 ZNF154

Column: NIHMS636733-supplement-1.xlsx-Supplementary_Table_7-Unnamed_566
Caption: We searched publically available databases, published reports, and our unpublished sequencing data (**Supplementary Table 1**)
Genes (16): HDAC3 IKBKE IMMT MRTO4 NAA10 OXA1L P2RY6 PCID2 RAD18 RMND5A RPL10L RPL19 TIMP1 XK YY1 ZNF324B

Column: NIHMS636733-supplement-1.xlsx-Supplementary_Table_7-Unnamed_567
Caption: We searched publically available databases, published reports, and our unpublished sequencing data (**Supplementary Table 1**)
Genes (16): HDDC2 IKBKG IMPA1 MSH2 NAA15 P2RY6 P2RY8 PCK2 RAF1 RNASEH1 RPL27 RPL37 TIPIN XPNPEP1 ZBTB38 ZNF34

Column: NIHMS636733-supplement-1.xlsx-Supplementary_Table_7-Unnamed_568
Caption: We searched publically available databases, published reports, and our unpublished sequencing data (**Supplementary Table 1**)
Genes (15): HDGF IKZF1 ING2 MSN NAA20 PA2G4 PCMTD1 RBBP4 RNASEH2A RPL27A RPS6KA5 TLE3 YIPF1 ZDHHC6 ZNF557

Column: NIHMS636733-supplement-1.xlsx-Supplementary_Table_7-Unnamed_569
Caption: We searched publically available databases, published reports, and our unpublished sequencing data (**Supplementary Table 1**)
Genes (15): IL10RA INPP1 MST1 NAA25 PACRGL PACS1 PCNX1 PUDP RBM15B RNASEH2B RPL31 RPS6KC1 TMEM132A YIPF5 ZEB1

Column: NIHMS636733-supplement-1.xlsx-Supplementary_Table_7-Unnamed_570
Caption: We searched publically available databases, published reports, and our unpublished sequencing data (**Supplementary Table 1**)
Genes (15): HEXA IL10RB INPP4B METTL25B MST1R NAGPA PAFAH1B2 PAICS PDCD11 RBM6 RNF126 RPL32 TMEM138 YIPF6 ZG16B

Column: NIHMS636733-supplement-1.xlsx-Supplementary_Table_7-Unnamed_571
Caption: We searched publically available databases, published reports, and our unpublished sequencing data (**Supplementary Table 1**)
Genes (15): HINT1 IL13RA1 INTS6 NANOS1 PAK1IP1 PDCD2L RBM7 RNF2 RPL35 RUFY2 STK26 TENT4A TMPO ZFP36 ZNF367

Column: NIHMS636733-supplement-1.xlsx-Supplementary_Table_7-Unnamed_572
Caption: We searched publically available databases, published reports, and our unpublished sequencing data (**Supplementary Table 1**)
Genes (15): HIRA IL15 IPO5 MT2A NASP PARVG PCOLCE2 PDCD4 RBMS3 RNFT2 RPL37 RUFY3 TNPO2 ZHX1 ZNF83

Column: NIHMS636733-supplement-1.xlsx-Supplementary_Table_7-Unnamed_573
Caption: We searched publically available databases, published reports, and our unpublished sequencing data (**Supplementary Table 1**)
Genes (15): H3C11 IL16 IPO7 MT3 NCBP2 PATL1 PDAP1 PDCD5 RBPJ RPA1 RPL5 S100A11 TOB2 ZNF550 ZNF846

Column: NIHMS636733-supplement-1.xlsx-Supplementary_Table_7-Unnamed_574
Caption: We searched publically available databases, published reports, and our unpublished sequencing data (**Supplementary Table 1**)
Genes (14): H4C3 IL24 IQGAP2 MTERF1 NUCLEOLIN PAX8 PDCD11 PDE4D RCAN3 RPA3 RPL8 S100A8 TOMM34 ZNF697

Column: NIHMS636733-supplement-1.xlsx-Supplementary_Table_7-Unnamed_575
Caption: We searched publically available databases, published reports, and our unpublished sequencing data (**Supplementary Table 1**)
Genes (14): H4C13 IL27RA ISCA1 MTF2 NCLN PAXIP1 PDCD5 PEX1 RDX RPIA RPL9 S100A9 TOMM70 ZNF70

Column: NIHMS636733-supplement-1.xlsx-Supplementary_Table_7-Unnamed_576
Caption: We searched publically available databases, published reports, and our unpublished sequencing data (**Supplementary Table 1**)
Genes (14): HK2 IL2RG ISYNA1 MTHFD1 NDUFA11 PCBP2 PDE4A PFDN6 REEP3 RPL23 RPLP1 S100P TOP1 ZNF704

Column: NIHMS636733-supplement-1.xlsx-Supplementary_Table_7-Unnamed_577
Caption: We searched publically available databases, published reports, and our unpublished sequencing data (**Supplementary Table 1**)
Genes (14): HLA-DOA IL4 ITGA2B MTHFR NDUFAB1 PCDH12 PEBP1 PGAM5 RELL1 RPL27 RPS13 SAMD4B TOP2A ZNF827

Column: NIHMS636733-supplement-1.xlsx-Supplementary_Table_7-Unnamed_578
Caption: We searched publically available databases, published reports, and our unpublished sequencing data (**Supplementary Table 1**)
Genes (14): HLTF IL5RA ITGA4 MTOR NDUFAF4 PCDHB2 PEMT PGD RER1 RPL39 RPS17 SAMD9L TOP3A ZNF829

Column: NIHMS636733-supplement-1.xlsx-Supplementary_Table_7-Unnamed_579
Caption: We searched publically available databases, published reports, and our unpublished sequencing data (**Supplementary Table 1**)
Genes (13): HMGA1 IL7 ITGAE MTPN NDUFB10 PCID2 PES1 PHACTR2 RERE RPL4 RPS19 TOPBP1 ZNF839

Column: NIHMS636733-supplement-1.xlsx-Supplementary_Table_7-Unnamed_580
Caption: We searched publically available databases, published reports, and our unpublished sequencing data (**Supplementary Table 1**)
Genes (13): HMGB1 ILF2 ITGB1BP1 MUC1 NDUFB7 PCMT1 PEX5 PHF11 RGS12 RPL6 RPS20 SCAF4 TPX2

Column: NIHMS636733-supplement-1.xlsx-Supplementary_Table_7-Unnamed_581
Caption: We searched publically available databases, published reports, and our unpublished sequencing data (**Supplementary Table 1**)
Genes (12): HMGB2 ILF3 ITM2A MUC5B NDUFS3 PCNA PFAS PHF21A RHCE RPS21 SCAPER TRA2A

Column: NIHMS636733-supplement-1.xlsx-Supplementary_Table_7-Unnamed_582
Caption: We searched publically available databases, published reports, and our unpublished sequencing data (**Supplementary Table 1**)
Genes (13): HMGB3 IMMT ITPA MYBL2 NEFH PDCD10 PFDN6 PHGDH RHOA RPS25 RPS27A SCYL2 TRAIP

Column: NIHMS636733-supplement-1.xlsx-Supplementary_Table_7-Unnamed_583
Caption: We searched publically available databases, published reports, and our unpublished sequencing data (**Supplementary Table 1**)
Genes (12): HMGCR ITPR2 MYC NFE2L3 PDCD5 PGK1 PHLDA1 RIMS3 RPS26 RPS6 SCYL3 TRIM45

Column: NIHMS636733-supplement-1.xlsx-Supplementary_Table_7-Unnamed_584
Caption: We searched publically available databases, published reports, and our unpublished sequencing data (**Supplementary Table 1**)
Genes (13): HMGN1 ING3 IVD MYCBP NHP2 PDHA1 PGM3 PIGL RLF RPS27A RPS7 SDC2 TRIP13

Column: NIHMS636733-supplement-1.xlsx-Supplementary_Table_7-Unnamed_585
Caption: We searched publically available databases, published reports, and our unpublished sequencing data (**Supplementary Table 1**)
Genes (13): CNOT9 HMGN2 INHBA KARS1 MYCL PDK2 PHACTR1 PIH1D2 RNF11 RPS27L SEC14L1 SNU13 TRMT2A

Column: NIHMS636733-supplement-1.xlsx-Supplementary_Table_7-Unnamed_586
Caption: We searched publically available databases, published reports, and our unpublished sequencing data (**Supplementary Table 1**)
Genes (13): HMGN3 INPP4A KATNA1 MYCT1 NIP7 PFDN6 PHACTR3 PIK3CA RNF169 RPS29 RRM1 SEC22C TROAP

Column: NIHMS636733-supplement-1.xlsx-Supplementary_Table_7-Unnamed_587
Caption: We searched publically available databases, published reports, and our unpublished sequencing data (**Supplementary Table 1**)
Genes (13): HMGN4 INPP5D KCMF1 NAA38 NLN PFKM PHB1 PKD1 RNF19B RPS5 RRM2 SEC24A TSC22D1

Column: NIHMS636733-supplement-1.xlsx-Supplementary_Table_7-Unnamed_588
Caption: We searched publically available databases, published reports, and our unpublished sequencing data (**Supplementary Table 1**)
Genes (12): HMGXB4 INPP5E KCNH2 NACA NME1 PFN1 PHLDA2 RNF214 RPS6 RRP1B SEC24D TSG101

Column: NIHMS636733-supplement-1.xlsx-Supplementary_Table_7-Unnamed_589
Caption: We searched publically available databases, published reports, and our unpublished sequencing data (**Supplementary Table 1**)
Genes (13): HMMR INSIG2 KCNK5 NAGA NME4 PHB1 PIAS2 PKD2 RNF220 RPS6KA2 RRP7A SECISBP2L TSKU

Column: NIHMS636733-supplement-1.xlsx-Supplementary_Table_7-Unnamed_590
Caption: We searched publically available databases, published reports, and our unpublished sequencing data (**Supplementary Table 1**)
Genes (13): HNF1A INTS1 KCNN4 NAGPA NOC2L PHF19 PIGW PKP4 RNF26 RPS6KA5 RRS1 SEL1L TSN

Column: NIHMS636733-supplement-1.xlsx-Supplementary_Table_7-Unnamed_591
Caption: We searched publically available databases, published reports, and our unpublished sequencing data (**Supplementary Table 1**)
Genes (13): HNRNPA1 INTS10 KCTD3 NAP1L1 NOC3L PICALM PISD PLAGL2 RNF4 RPS6KB1 RUVBL1 SEL1L3 TTC31

Column: NIHMS636733-supplement-1.xlsx-Supplementary_Table_7-Unnamed_592
Caption: We searched publically available databases, published reports, and our unpublished sequencing data (**Supplementary Table 1**)
Genes (13): CNOT9 HNRNPA2B1 IPO9 KDM3B NAT10 NOC4L PIEZO1 PLA2G4A PLCH1 RPA2 SAR1A SEMA4A TTC38

Column: NIHMS636733-supplement-1.xlsx-Supplementary_Table_7-Unnamed_593
Caption: We searched publically available databases, published reports, and our unpublished sequencing data (**Supplementary Table 1**)
Genes (13): HNRNPA3 IRAK1 KDM5B NBN NOL10 PITPNM1 PLD6 PLEK RPL15 RRAGA SART3 SEMA4B TTF2

Column: NIHMS636733-supplement-1.xlsx-Supplementary_Table_7-Unnamed_594
Caption: We searched publically available databases, published reports, and our unpublished sequencing data (**Supplementary Table 1**)
Genes (13): HNRNPAB IRF2 KDSR NBR1 NOL11 PKM PLEKHA1 PM20D2 RPL32 RRAS SEC61G SEMA4C TTK

Column: NIHMS636733-supplement-1.xlsx-Supplementary_Table_7-Unnamed_595
Caption: We searched publically available databases, published reports, and our unpublished sequencing data (**Supplementary Table 1**)
Genes (11): HNRNPC IRF4 KEAP1 NOL6 PKN3 PLEKHA5 PMPCA RPP30 RRP9 SEPSECS TUBA1A

Column: NIHMS636733-supplement-1.xlsx-Supplementary_Table_7-Unnamed_596
Caption: We searched publically available databases, published reports, and our unpublished sequencing data (**Supplementary Table 1**)
Genes (13): HNRNPD IRF5 KEL NCAPG NOLC1 PLA2G15 PLEKHA8 PNO1 RPS25 RSL24D1 SEPHS1 SERPINB1 TUBA3C

Column: NIHMS636733-supplement-1.xlsx-Supplementary_Table_7-Unnamed_597
Caption: We searched publically available databases, published reports, and our unpublished sequencing data (**Supplementary Table 1**)
Genes (13): HNRNPF IRF8 KHDRBS1 NCBP1 NOP14 PLAAT3 PLEKHH1 PNP RPS3 RXRB SERBP1 SERPINB6 TUBB2A

Column: NIHMS636733-supplement-1.xlsx-Supplementary_Table_7-Unnamed_598
Caption: We searched publically available databases, published reports, and our unpublished sequencing data (**Supplementary Table 1**)
Genes (13): HNRNPH1 IRX3 KHSRP NCBP2 NOP16 PLIN2 PLSCR3 POLD2 RPS6KA1 SAE1 SESN2 SET TUBB4B

Column: NIHMS636733-supplement-1.xlsx-Supplementary_Table_7-Unnamed_599
Caption: We searched publically available databases, published reports, and our unpublished sequencing data (**Supplementary Table 1**)
Genes (13): HNRNPK ISG20L2 KIF22 KIZ NOP2 NUCLEOLIN PMM1 POLE4 RPUSD4 SAP18 SETD7 SFPQ TUBD1

Column: NIHMS636733-supplement-1.xlsx-Supplementary_Table_7-Unnamed_600
Caption: We searched publically available databases, published reports, and our unpublished sequencing data (**Supplementary Table 1**)
Genes (13): HNRNPL ITGA2B KIF2A NDRG1 NOP56 PLP2 PMPCA POLR1B RRAGC SAP30 SGCB SH2D1A TULP4

Column: NIHMS636733-supplement-1.xlsx-Supplementary_Table_7-Unnamed_601
Caption: We searched publically available databases, published reports, and our unpublished sequencing data (**Supplementary Table 1**)
Genes (11): HNRNPM ITGA4 KIFAP3 NDUFA1 NPM3 PLSCR1 PNPO POLR1C RSF1 SGTB TXNDC9

Column: NIHMS636733-supplement-1.xlsx-Supplementary_Table_7-Unnamed_602
Caption: We searched publically available databases, published reports, and our unpublished sequencing data (**Supplementary Table 1**)
Genes (13): HNRNPR ITGAD KLF1 NDUFA2 NPRL2 PMAIP1 POLD4 POLR2D RUFY2 SAV1 SH2B3 SHMT2 TXNRD1

Column: NIHMS636733-supplement-1.xlsx-Supplementary_Table_7-Unnamed_603
Caption: We searched publically available databases, published reports, and our unpublished sequencing data (**Supplementary Table 1**)
Genes (13): HNRNPU ITGAL KLHDC2 NDUFA6 NR1D2 PML POLE4 POLR2E RUNX3 SCAMP3 SH3BP2 SIKE1 TYMS

Column: NIHMS636733-supplement-1.xlsx-Supplementary_Table_7-Unnamed_604
Caption: We searched publically available databases, published reports, and our unpublished sequencing data (**Supplementary Table 1**)
Genes (13): HNRNPUL1 ITGB1BP1 KLHL12 NDUFB2 NR1H3 PMVK POLR1D POLR2F S100PBP SCAND1 SH3GLB1 SKP2 UACA

Column: NIHMS636733-supplement-1.xlsx-Supplementary_Table_7-Unnamed_605
Caption: We searched publically available databases, published reports, and our unpublished sequencing data (**Supplementary Table 1**)
Genes (13): HOXD10 ITGB7 KLRG1 NDUFB3 NR2F2 PNO1 POLR2F POLR2H SATB1 SCD SH3PXD2A SLBP UBE2C

Column: NIHMS636733-supplement-1.xlsx-Supplementary_Table_7-Unnamed_606
Caption: We searched publically available databases, published reports, and our unpublished sequencing data (**Supplementary Table 1**)
Genes (13): HPRT1 ITGBL1 KPNA3 NDUFB4 NRGN PNPLA8 POLR2H POLR3G SC5D SCLY SH3RF3 SLC16A1 UBE2D3

Column: NIHMS636733-supplement-1.xlsx-Supplementary_Table_7-Unnamed_607
Caption: We searched publically available databases, published reports, and our unpublished sequencing data (**Supplementary Table 1**)
Genes (13): HPS1 ITK KPNA4 NDUFB5 NTHL1 POC5 POLR3H POLRMT SCAP SCML2 SH3YL1 SLC1A4 UBE2S

Column: NIHMS636733-supplement-1.xlsx-Supplementary_Table_7-Unnamed_608
Caption: We searched publically available databases, published reports, and our unpublished sequencing data (**Supplementary Table 1**)
Genes (13): HS2ST1 ITM2B KPNB1 NDUFB6 NUB1 POFUT1 POP1 POU2F2 SCMH1 SCO1 SHISA2 SLC25A5 UBE2T

Column: NIHMS636733-supplement-1.xlsx-Supplementary_Table_7-Unnamed_609
Caption: We searched publically available databases, published reports, and our unpublished sequencing data (**Supplementary Table 1**)
Genes (13): HSF2 ITPK1 KRAS NDUFS1 NUDC POLG POP7 POU5F1 SCP2 SDF2 SHMT2 SLC7A1 UBL3

Column: NIHMS636733-supplement-1.xlsx-Supplementary_Table_7-Unnamed_610
Caption: We searched publically available databases, published reports, and our unpublished sequencing data (**Supplementary Table 1**)
Genes (12): HSP90AA1 ITPKC KTN1 NDUFS6 NUDT12 PPA2 PPAN SDF2L1 SDF4 SIPA1L2 SLC7A5 UBQLN2

Column: NIHMS636733-supplement-1.xlsx-Supplementary_Table_7-Unnamed_611
Caption: We searched publically available databases, published reports, and our unpublished sequencing data (**Supplementary Table 1**)
Genes (12): HSPA4 JAK2 KYNU NEFM NUDT5 PLPP2 PLPP5 SDHB SEC61B SKA1 SLC7A6 UBR7

Column: NIHMS636733-supplement-1.xlsx-Supplementary_Table_7-Unnamed_612
Caption: We searched publically available databases, published reports, and our unpublished sequencing data (**Supplementary Table 1**)
Genes (13): HSPA8 JARID2 LAMTOR3 NFAT5 NUDT7 PPARGC1B PPDPF PPHLN1 SDHD SEC62 SLA SMARCA4 UHRF1

Column: NIHMS636733-supplement-1.xlsx-Supplementary_Table_7-Unnamed_613
Caption: We searched publically available databases, published reports, and our unpublished sequencing data (**Supplementary Table 1**)
Genes (13): HSPA9 JTB LANCL1 NFIL3 NUFIP1 PPIB PPIH PPIP5K1 SEC22C SERF1B SLC12A6 SMARCA5 UNG

Column: NIHMS636733-supplement-1.xlsx-Supplementary_Table_7-Unnamed_614
Caption: We searched publically available databases, published reports, and our unpublished sequencing data (**Supplementary Table 1**)
Genes (13): IFT25 KATNA1 LAPTM4B NFKB1 NUP160 PPIC PPP1R14B PPP1R15A SEC23IP SERP1 SLC16A6 SMARCB1 USP1

Column: NIHMS636733-supplement-1.xlsx-Supplementary_Table_7-Unnamed_615
Caption: We searched publically available databases, published reports, and our unpublished sequencing data (**Supplementary Table 1**)
Genes (13): HSPD1 KCNA1 LARP1 NFKBIB NUP35 PPIE PPP1R27 PPP2R3C SEC24C SERTAD1 SLC1A4 SMARCC1 USP13

Column: NIHMS636733-supplement-1.xlsx-Supplementary_Table_7-Unnamed_616
Caption: We searched publically available databases, published reports, and our unpublished sequencing data (**Supplementary Table 1**)
Genes (13): HSPE1 KCNA5 LBR NFKBIL1 NUP62 PPIF PPP2R2D PREX1 SELENON SGPL1 SLC22A15 SMARCD1 USP16

Column: NIHMS636733-supplement-1.xlsx-Supplementary_Table_7-Unnamed_617
Caption: We searched publically available databases, published reports, and our unpublished sequencing data (**Supplementary Table 1**)
Genes (13): HSPH1 KCNA6 LCP2 NFS1 NUP88 PPIH PPP2R5D PRG2 SESN2 SH2D3C SLC25A24 SMC1A USP53

Column: NIHMS636733-supplement-1.xlsx-Supplementary_Table_7-Unnamed_618
Caption: We searched publically available databases, published reports, and our unpublished sequencing data (**Supplementary Table 1**)
Genes (13): HTR2A KCNC4 LDB1 NGB NXT1 PPIL2 PRADC1 PRKACB SETD2 SHPK SLC25A36 SMC2 USP6NL

Column: NIHMS636733-supplement-1.xlsx-Supplementary_Table_7-Unnamed_619
Caption: We searched publically available databases, published reports, and our unpublished sequencing data (**Supplementary Table 1**)
Genes (13): HTR3A KCNE1 LDHB NID1 OXER1 PPP1CA PRAM1 PRKCA SETD5 SIGMAR1 SLC25A37 SMC3 VANGL1

Column: NIHMS636733-supplement-1.xlsx-Supplementary_Table_7-Unnamed_620
Caption: We searched publically available databases, published reports, and our unpublished sequencing data (**Supplementary Table 1**)
Genes (13): HTR7 KCNH1 LEPR NIT1 P2RY2 PPP1CB PRCP PRMT1 SETMAR SLC12A2 SLC25A40 SMC4 VCAM1

Column: NIHMS636733-supplement-1.xlsx-Supplementary_Table_7-Unnamed_621
Caption: We searched publically available databases, published reports, and our unpublished sequencing data (**Supplementary Table 1**)
Genes (13): HTRA2 KCNMA1 LEPROT MIEF1 NME1 P2RY6 PPP1CC PRDX1 PRMT3 SF3A3 SLC1A4 SLC2A3 VCL

Column: NIHMS636733-supplement-1.xlsx-Supplementary_Table_7-Unnamed_622
Caption: We searched publically available databases, published reports, and our unpublished sequencing data (**Supplementary Table 1**)
Genes (13): IARS1 KCTD20 LIN7C NME2 P2RY8 PPP1R10 PRDX4 PRNP SFPQ SLC22A3 SLC30A7 SMG7 VEGFC

Column: NIHMS636733-supplement-1.xlsx-Supplementary_Table_7-Unnamed_623
Caption: We searched publically available databases, published reports, and our unpublished sequencing data (**Supplementary Table 1**)
Genes (12): IARS2 KCTD7 LMAN1 NOD1 PA2G4 PPP1R12B PRKACA SGPL1 SLC22A4 SLC38A2 SMNDC1 VPS25

Column: NIHMS636733-supplement-1.xlsx-Supplementary_Table_7-Unnamed_624
Caption: We searched publically available databases, published reports, and our unpublished sequencing data (**Supplementary Table 1**)
Genes (13): INAFM1 KDM3A LMNA MRPL58 NOL7 PACRGL PPP1R13B PRKAR2B SH3BGRL3 SLC25A11 SLC3A2 SNRNP200 VPS37C

Column: NIHMS636733-supplement-1.xlsx-Supplementary_Table_7-Unnamed_625
Caption: We searched publically available databases, published reports, and our unpublished sequencing data (**Supplementary Table 1**)
Genes (13): IDH3B KDM3B LMO2 NOP2 PAFAH1B2 PPP1R15B PRKRIP1 PRRC2C SH3BP2 SLC25A40 SLC7A1 SNRNP40 VPS72
